Paper: PMC4673438
Source: Rummagene, which extracts columns of genes from supplementary tables. Genes are given as human symbols even where the study used another organism, and not in the table's order.

Column: cti201530a.nxml--Gene_name
Caption: Primers for some of the genes were designed using Primer Express software (Applied Biosystems) (**Table 2**)  Sequences of designed primers for SYBR Green gene expression analysisIFN-αIFN-βIL-27SP1C/EBPβT-betCIITAETS-1IL-10IL-1βTNF-α
Genes (6): CIITA ETS1 IL10 IL27 SP1 TBX21
